Source: Rummagene, which extracts columns of genes from supplementary tables. Genes are given as human symbols even where the study used another organism, and not in the table's order.

Genes (5): SNAP29, PABPC1L2A, G6PD, ADSL, CHM
Column: elife-70779-fig8-data2.xlsx-Raw_enrichment_results-Unnamed_3226
Caption: of the adjusted p-value of each term. See also Figure 8—source data 1 and **Figure 8—source data 2**  Enrichment results of the genes in the consensus module (colored ‘turquoise’)

Genes (5): NAP1L2, MRTFA, NAP1L3, IKBKG, P2RX6
Column: elife-70779-fig8-data2.xlsx-Raw_enrichment_results-Unnamed_3227
Caption: of the adjusted p-value of each term. See also Figure 8—source data 1 and **Figure 8—source data 2**  Enrichment results of the genes in the consensus module (colored ‘turquoise’)

Genes (6): DKC1, CHIC1, MCHR1, FAM133A, SLC7A4, SLC16A2
Column: elife-70779-fig8-data2.xlsx-Raw_enrichment_results-Unnamed_3228
Caption: of the adjusted p-value of each term. See also Figure 8—source data 1 and **Figure 8—source data 2**  Enrichment results of the genes in the consensus module (colored ‘turquoise’)

Genes (6): DIAPH2, MPP1, RLIM, TMEM191C, SLC16A2, SLC25A17
Column: elife-70779-fig8-data2.xlsx-Raw_enrichment_results-Unnamed_3229
Caption: of the adjusted p-value of each term. See also Figure 8—source data 1 and **Figure 8—source data 2**  Enrichment results of the genes in the consensus module (colored ‘turquoise’)

Genes (6): BRCC3, UBE2L3, PCDH19, NEXMIF, ST13, RLIM
Column: elife-70779-fig8-data2.xlsx-Raw_enrichment_results-Unnamed_3230
Caption: of the adjusted p-value of each term. See also Figure 8—source data 1 and **Figure 8—source data 2**  Enrichment results of the genes in the consensus module (colored ‘turquoise’)

Genes (6): RAB39B, DNAJB7, NEXMIF, CSTF2, ZDHHC15, YPEL1
Column: elife-70779-fig8-data2.xlsx-Raw_enrichment_results-Unnamed_3231
Caption: of the adjusted p-value of each term. See also Figure 8—source data 1 and **Figure 8—source data 2**  Enrichment results of the genes in the consensus module (colored ‘turquoise’)

Genes (6): TMLHE, MAGEE1, ZDHHC15, L3MBTL2, MAPK1, TRMT2B
Column: elife-70779-fig8-data2.xlsx-Raw_enrichment_results-Unnamed_3232
Caption: of the adjusted p-value of each term. See also Figure 8—source data 1 and **Figure 8—source data 2**  Enrichment results of the genes in the consensus module (colored ‘turquoise’)

Genes (6): ATRX, RANGAP1, PPM1F, MAGEE2, SPRY3, TMEM35A
Column: elife-70779-fig8-data2.xlsx-Raw_enrichment_results-Unnamed_3233
Caption: of the adjusted p-value of each term. See also Figure 8—source data 1 and **Figure 8—source data 2**  Enrichment results of the genes in the consensus module (colored ‘turquoise’)

Genes (6): ZNF280B, DRP2, PGK1, ZFY, MAGEE1, ZC3H7B
Column: elife-70779-fig8-data2.xlsx-Raw_enrichment_results-Unnamed_3234
Caption: of the adjusted p-value of each term. See also Figure 8—source data 1 and **Figure 8—source data 2**  Enrichment results of the genes in the consensus module (colored ‘turquoise’)

Genes (5): TIMM8A, RPS6KA6, RSPH14, ATRX, TEF
Column: elife-70779-fig8-data2.xlsx-Raw_enrichment_results-Unnamed_3235
Caption: of the adjusted p-value of each term. See also Figure 8—source data 1 and **Figure 8—source data 2**  Enrichment results of the genes in the consensus module (colored ‘turquoise’)

Genes (6): GLA, CSDC2, PGK1, GNAZ, HDX, USP9Y
Column: elife-70779-fig8-data2.xlsx-Raw_enrichment_results-Unnamed_3236
Caption: of the adjusted p-value of each term. See also Figure 8—source data 1 and **Figure 8—source data 2**  Enrichment results of the genes in the consensus module (colored ‘turquoise’)

Genes (6): BCR, APOOL, DESI1, DDX3Y, RPS6KA6, ARMCX1
Column: elife-70779-fig8-data2.xlsx-Raw_enrichment_results-Unnamed_3237
Caption: of the adjusted p-value of each term. See also Figure 8—source data 1 and **Figure 8—source data 2**  Enrichment results of the genes in the consensus module (colored ‘turquoise’)

Genes (6): ZNF711, UTY, MEI1, ARMCX3, HDX, DRICH1
Column: elife-70779-fig8-data2.xlsx-Raw_enrichment_results-Unnamed_3238
Caption: of the adjusted p-value of each term. See also Figure 8—source data 1 and **Figure 8—source data 2**  Enrichment results of the genes in the consensus module (colored ‘turquoise’)

Genes (6): ARMCX2, KDM5D, CHM, APOOL, SREBF2, VPREB3
Column: elife-70779-fig8-data2.xlsx-Raw_enrichment_results-Unnamed_3239
Caption: of the adjusted p-value of each term. See also Figure 8—source data 1 and **Figure 8—source data 2**  Enrichment results of the genes in the consensus module (colored ‘turquoise’)

Genes (5): SMIM45, BEX5, FAM133A, CABIN1, NAP1L3
Column: elife-70779-fig8-data2.xlsx-Raw_enrichment_results-Unnamed_3241
Caption: of the adjusted p-value of each term. See also Figure 8—source data 1 and **Figure 8—source data 2**  Enrichment results of the genes in the consensus module (colored ‘turquoise’)

Genes (5): ADORA2A, TMSB15A, SEPTIN3, FAM133A, DIAPH2
Column: elife-70779-fig8-data2.xlsx-Raw_enrichment_results-Unnamed_3242
Caption: of the adjusted p-value of each term. See also Figure 8—source data 1 and **Figure 8—source data 2**  Enrichment results of the genes in the consensus module (colored ‘turquoise’)

Genes (5): ARMCX5, TCF20, PCDH19, DIAPH2, UPB1
Column: elife-70779-fig8-data2.xlsx-Raw_enrichment_results-Unnamed_3243
Caption: of the adjusted p-value of each term. See also Figure 8—source data 1 and **Figure 8—source data 2**  Enrichment results of the genes in the consensus module (colored ‘turquoise’)

Genes (5): SGSM1, RRP7A, CSTF2, GPRASP1, PCDH19
Column: elife-70779-fig8-data2.xlsx-Raw_enrichment_results-Unnamed_3244
Caption: of the adjusted p-value of each term. See also Figure 8—source data 1 and **Figure 8—source data 2**  Enrichment results of the genes in the consensus module (colored ‘turquoise’)

Genes (5): GRK3, TRMT2B, GPRASP2, CSTF2, PACSIN2
Column: elife-70779-fig8-data2.xlsx-Raw_enrichment_results-Unnamed_3245
Caption: of the adjusted p-value of each term. See also Figure 8—source data 1 and **Figure 8—source data 2**  Enrichment results of the genes in the consensus module (colored ‘turquoise’)

Genes (5): TTLL1, TRMT2B, SEZ6L, TMEM35A, GPRASP3
Column: elife-70779-fig8-data2.xlsx-Raw_enrichment_results-Unnamed_3246
Caption: of the adjusted p-value of each term. See also Figure 8—source data 1 and **Figure 8—source data 2**  Enrichment results of the genes in the consensus module (colored ‘turquoise’)

Genes (5): GLA, ASPHD2, MCAT, BEX1, TMEM35A
Column: elife-70779-fig8-data2.xlsx-Raw_enrichment_results-Unnamed_3247
Caption: of the adjusted p-value of each term. See also Figure 8—source data 1 and **Figure 8—source data 2**  Enrichment results of the genes in the consensus module (colored ‘turquoise’)

Genes (5): DRP2, TCEAL1, HPS4, ARMCX1, TTLL12
Column: elife-70779-fig8-data2.xlsx-Raw_enrichment_results-Unnamed_3248
Caption: of the adjusted p-value of each term. See also Figure 8—source data 1 and **Figure 8—source data 2**  Enrichment results of the genes in the consensus module (colored ‘turquoise’)

Genes (5): RAB9B, ARMCX2, PITPNB, GLA, SULT4A1
Column: elife-70779-fig8-data2.xlsx-Raw_enrichment_results-Unnamed_3250
Caption: of the adjusted p-value of each term. See also Figure 8—source data 1 and **Figure 8—source data 2**  Enrichment results of the genes in the consensus module (colored ‘turquoise’)

Genes (5): BEX5, ARMCX3, PWWP3B, KREMEN1, PNPLA3
Column: elife-70779-fig8-data2.xlsx-Raw_enrichment_results-Unnamed_3252
Caption: of the adjusted p-value of each term. See also Figure 8—source data 1 and **Figure 8—source data 2**  Enrichment results of the genes in the consensus module (colored ‘turquoise’)

Genes (5): SAMM50, RASL10A, TMSB15A, ARMCX2, RADX
Column: elife-70779-fig8-data2.xlsx-Raw_enrichment_results-Unnamed_3253
Caption: of the adjusted p-value of each term. See also Figure 8—source data 1 and **Figure 8—source data 2**  Enrichment results of the genes in the consensus module (colored ‘turquoise’)

Genes (5): SHISAL1, BEX5, GPRASP1, TBC1D8B, NEFH
Column: elife-70779-fig8-data2.xlsx-Raw_enrichment_results-Unnamed_3255
Caption: of the adjusted p-value of each term. See also Figure 8—source data 1 and **Figure 8—source data 2**  Enrichment results of the genes in the consensus module (colored ‘turquoise’)

Genes (5): THOC5, FRMPD3, RTL6, GPRASP2, TMSB15A
Column: elife-70779-fig8-data2.xlsx-Raw_enrichment_results-Unnamed_3256
Caption: of the adjusted p-value of each term. See also Figure 8—source data 1 and **Figure 8—source data 2**  Enrichment results of the genes in the consensus module (colored ‘turquoise’)

Genes (5): GPRASP3, NUP50, PRPS1, ARMCX5, NIPSNAP1
Column: elife-70779-fig8-data2.xlsx-Raw_enrichment_results-Unnamed_3257
Caption: of the adjusted p-value of each term. See also Figure 8—source data 1 and **Figure 8—source data 2**  Enrichment results of the genes in the consensus module (colored ‘turquoise’)

Genes (5): GPRASP1, NF2, BEX1, SIRAL2, TSC22D3
Column: elife-70779-fig8-data2.xlsx-Raw_enrichment_results-Unnamed_3258
Caption: of the adjusted p-value of each term. See also Figure 8—source data 1 and **Figure 8—source data 2**  Enrichment results of the genes in the consensus module (colored ‘turquoise’)

Genes (5): ACSL4, CABP7, GPRASP2, GTSE1, TCEAL1
Column: elife-70779-fig8-data2.xlsx-Raw_enrichment_results-Unnamed_3259
Caption: of the adjusted p-value of each term. See also Figure 8—source data 1 and **Figure 8—source data 2**  Enrichment results of the genes in the consensus module (colored ‘turquoise’)

Genes (5): RNF215, RAB9B, BEX1, TBC1D22A, DCX
Column: elife-70779-fig8-data2.xlsx-Raw_enrichment_results-Unnamed_3261
Caption: of the adjusted p-value of each term. See also Figure 8—source data 1 and **Figure 8—source data 2**  Enrichment results of the genes in the consensus module (colored ‘turquoise’)

Genes (5): TRPC5, TCEAL1, TAFA5, ZCCHC18, SEC14L4
Column: elife-70779-fig8-data2.xlsx-Raw_enrichment_results-Unnamed_3262
Caption: of the adjusted p-value of each term. See also Figure 8—source data 1 and **Figure 8—source data 2**  Enrichment results of the genes in the consensus module (colored ‘turquoise’)

Genes (5): MOV10L1, IL13RA2, SLC35E4, RNF128, RAB9B
Column: elife-70779-fig8-data2.xlsx-Raw_enrichment_results-Unnamed_3264
Caption: of the adjusted p-value of each term. See also Figure 8—source data 1 and **Figure 8—source data 2**  Enrichment results of the genes in the consensus module (colored ‘turquoise’)

Genes (5): PANX2, OSBP2, ZCCHC18, KLHL13, TBC1D8B
Column: elife-70779-fig8-data2.xlsx-Raw_enrichment_results-Unnamed_3265
Caption: of the adjusted p-value of each term. See also Figure 8—source data 1 and **Figure 8—source data 2**  Enrichment results of the genes in the consensus module (colored ‘turquoise’)

Genes (5): INPP5J, FRMPD3, DENND6B, RADX, WDR44
Column: elife-70779-fig8-data2.xlsx-Raw_enrichment_results-Unnamed_3266
Caption: of the adjusted p-value of each term. See also Figure 8—source data 1 and **Figure 8—source data 2**  Enrichment results of the genes in the consensus module (colored ‘turquoise’)

Genes (5): DRG1, ZCCHC12, PRPS1, SBF1, RNF128
Column: elife-70779-fig8-data2.xlsx-Raw_enrichment_results-Unnamed_3267
Caption: of the adjusted p-value of each term. See also Figure 8—source data 1 and **Figure 8—source data 2**  Enrichment results of the genes in the consensus module (colored ‘turquoise’)

Genes (5): MAPK8IP2, EIF4ENIF1, PGRMC1, TSC22D3, TBC1D8B
Column: elife-70779-fig8-data2.xlsx-Raw_enrichment_results-Unnamed_3268
Caption: of the adjusted p-value of each term. See also Figure 8—source data 1 and **Figure 8—source data 2**  Enrichment results of the genes in the consensus module (colored ‘turquoise’)

Genes (5): PISD, FRMPD3, ACSL4, STEEP1, SHANK3
Column: elife-70779-fig8-data2.xlsx-Raw_enrichment_results-Unnamed_3269
Caption: of the adjusted p-value of each term. See also Figure 8—source data 1 and **Figure 8—source data 2**  Enrichment results of the genes in the consensus module (colored ‘turquoise’)

Genes (5): RTL9, PRR14L, PRPS1, ACR, NKRF
Column: elife-70779-fig8-data2.xlsx-Raw_enrichment_results-Unnamed_3270
Caption: of the adjusted p-value of each term. See also Figure 8—source data 1 and **Figure 8—source data 2**  Enrichment results of the genes in the consensus module (colored ‘turquoise’)

Genes (5): PLCXD1, SEPTIN6, DEPDC5, PAK3, TSC22D3
Column: elife-70779-fig8-data2.xlsx-Raw_enrichment_results-Unnamed_3271
Caption: of the adjusted p-value of each term. See also Figure 8—source data 1 and **Figure 8—source data 2**  Enrichment results of the genes in the consensus module (colored ‘turquoise’)

Genes (5): ASMTL, ACSL4, TRPC5, YWHAH, UPF3B
Column: elife-70779-fig8-data2.xlsx-Raw_enrichment_results-Unnamed_3272
Caption: of the adjusted p-value of each term. See also Figure 8—source data 1 and **Figure 8—source data 2**  Enrichment results of the genes in the consensus module (colored ‘turquoise’)

Genes (5): RTL9, HTR2C, RFPL2, ASMT, RNF113A
Column: elife-70779-fig8-data2.xlsx-Raw_enrichment_results-Unnamed_3273
Caption: of the adjusted p-value of each term. See also Figure 8—source data 1 and **Figure 8—source data 2**  Enrichment results of the genes in the consensus module (colored ‘turquoise’)

Genes (5): SYN3, RHOXF1, PAK3, IL13RA2, ARSL
Column: elife-70779-fig8-data2.xlsx-Raw_enrichment_results-Unnamed_3274
Caption: of the adjusted p-value of each term. See also Figure 8—source data 1 and **Figure 8—source data 2**  Enrichment results of the genes in the consensus module (colored ‘turquoise’)

Genes (5): LARGE1, KLHL13, TMEM255A, ARSF, DCX
Column: elife-70779-fig8-data2.xlsx-Raw_enrichment_results-Unnamed_3275
Caption: of the adjusted p-value of each term. See also Figure 8—source data 1 and **Figure 8—source data 2**  Enrichment results of the genes in the consensus module (colored ‘turquoise’)

Genes (5): NLGN4X, TOM1, WDR44, TRPC5, C1GALT1C1
Column: elife-70779-fig8-data2.xlsx-Raw_enrichment_results-Unnamed_3276
Caption: of the adjusted p-value of each term. See also Figure 8—source data 1 and **Figure 8—source data 2**  Enrichment results of the genes in the consensus module (colored ‘turquoise’)

Genes (5): RASD2, STS, ZCCHC12, HTR2C, GRIA3
Column: elife-70779-fig8-data2.xlsx-Raw_enrichment_results-Unnamed_3277
Caption: of the adjusted p-value of each term. See also Figure 8—source data 1 and **Figure 8—source data 2**  Enrichment results of the genes in the consensus module (colored ‘turquoise’)

Genes (5): SHROOM2, RBFOX2, KLHL13, PGRMC1, XIAP
Column: elife-70779-fig8-data2.xlsx-Raw_enrichment_results-Unnamed_3278
Caption: of the adjusted p-value of each term. See also Figure 8—source data 1 and **Figure 8—source data 2**  Enrichment results of the genes in the consensus module (colored ‘turquoise’)

Genes (5): STEEP1, CLCN4, FOXRED2, TENM1, WDR44
Column: elife-70779-fig8-data2.xlsx-Raw_enrichment_results-Unnamed_3279
Caption: of the adjusted p-value of each term. See also Figure 8—source data 1 and **Figure 8—source data 2**  Enrichment results of the genes in the consensus module (colored ‘turquoise’)

Genes (5): HCCS, CACNG2, ZCCHC12, NKRF, DCAF12L2
Column: elife-70779-fig8-data2.xlsx-Raw_enrichment_results-Unnamed_3280
Caption: of the adjusted p-value of each term. See also Figure 8—source data 1 and **Figure 8—source data 2**  Enrichment results of the genes in the consensus module (colored ‘turquoise’)

Genes (5): PVALB, OCRL, PGRMC1, MSL3, SEPTIN6
Column: elife-70779-fig8-data2.xlsx-Raw_enrichment_results-Unnamed_3281
Caption: of the adjusted p-value of each term. See also Figure 8—source data 1 and **Figure 8—source data 2**  Enrichment results of the genes in the consensus module (colored ‘turquoise’)

Genes (5): FRMPD4, UPF3B, STEEP1, KCTD17, XPNPEP2
Column: elife-70779-fig8-data2.xlsx-Raw_enrichment_results-Unnamed_3282
Caption: of the adjusted p-value of each term. See also Figure 8—source data 1 and **Figure 8—source data 2**  Enrichment results of the genes in the consensus module (colored ‘turquoise’)

Genes (5): TMPRSS6, PRPS2, UTP14A, RNF113A, NKRF
Column: elife-70779-fig8-data2.xlsx-Raw_enrichment_results-Unnamed_3283
Caption: of the adjusted p-value of each term. See also Figure 8—source data 1 and **Figure 8—source data 2**  Enrichment results of the genes in the consensus module (colored ‘turquoise’)

Genes (5): RHOXF1, SSTR3, SLC25A14, TRAPPC2, SEPTIN6
Column: elife-70779-fig8-data2.xlsx-Raw_enrichment_results-Unnamed_3284
Caption: of the adjusted p-value of each term. See also Figure 8—source data 1 and **Figure 8—source data 2**  Enrichment results of the genes in the consensus module (colored ‘turquoise’)

Genes (5): UPF3B, TMEM255A, ARHGAP36, ELFN2, GLRA2
Column: elife-70779-fig8-data2.xlsx-Raw_enrichment_results-Unnamed_3285
Caption: of the adjusted p-value of each term. See also Figure 8—source data 1 and **Figure 8—source data 2**  Enrichment results of the genes in the consensus module (colored ‘turquoise’)

Genes (5): RNF113A, STK26, AP1S2, C1GALT1C1, PDXP
Column: elife-70779-fig8-data2.xlsx-Raw_enrichment_results-Unnamed_3286
Caption: of the adjusted p-value of each term. See also Figure 8—source data 1 and **Figure 8—source data 2**  Enrichment results of the genes in the consensus module (colored ‘turquoise’)

Genes (5): RHOXF1, GCAT, HS6ST2, GRIA3, SYAP1
Column: elife-70779-fig8-data2.xlsx-Raw_enrichment_results-Unnamed_3287
Caption: of the adjusted p-value of each term. See also Figure 8—source data 1 and **Figure 8—source data 2**  Enrichment results of the genes in the consensus module (colored ‘turquoise’)

Genes (5): GALR3, TMEM255A, RBBP7, GPC3, XIAP
Column: elife-70779-fig8-data2.xlsx-Raw_enrichment_results-Unnamed_3288
Caption: of the adjusted p-value of each term. See also Figure 8—source data 1 and **Figure 8—source data 2**  Enrichment results of the genes in the consensus module (colored ‘turquoise’)

Genes (5): HPRT1, DCAF12L2, REPS2, C1GALT1C1, ANKRD54
Column: elife-70779-fig8-data2.xlsx-Raw_enrichment_results-Unnamed_3289
Caption: of the adjusted p-value of each term. See also Figure 8—source data 1 and **Figure 8—source data 2**  Enrichment results of the genes in the consensus module (colored ‘turquoise’)

Genes (5): PABIR2, SMARCA1, EIF3L, GRIA3, NHS
Column: elife-70779-fig8-data2.xlsx-Raw_enrichment_results-Unnamed_3290
Caption: of the adjusted p-value of each term. See also Figure 8—source data 1 and **Figure 8—source data 2**  Enrichment results of the genes in the consensus module (colored ‘turquoise’)

Genes (5): MOSPD1, RAI2, SLC16A8, OCRL, XIAP
Column: elife-70779-fig8-data2.xlsx-Raw_enrichment_results-Unnamed_3291
Caption: of the adjusted p-value of each term. See also Figure 8—source data 1 and **Figure 8—source data 2**  Enrichment results of the genes in the consensus module (colored ‘turquoise’)

Genes (5): XPNPEP2, RTL8B, SCML2, BAIAP2L2, DCAF12L2
Column: elife-70779-fig8-data2.xlsx-Raw_enrichment_results-Unnamed_3292
Caption: of the adjusted p-value of each term. See also Figure 8—source data 1 and **Figure 8—source data 2**  Enrichment results of the genes in the consensus module (colored ‘turquoise’)

Genes (5): UTP14A, TMEM184B, CDKL5, SMARCA1, RTL8C
Column: elife-70779-fig8-data2.xlsx-Raw_enrichment_results-Unnamed_3293
Caption: of the adjusted p-value of each term. See also Figure 8—source data 1 and **Figure 8—source data 2**  Enrichment results of the genes in the consensus module (colored ‘turquoise’)

Genes (5): SLC25A14, OCRL, PPEF1, KCNJ4, SMIM10L2B
Column: elife-70779-fig8-data2.xlsx-Raw_enrichment_results-Unnamed_3294
Caption: of the adjusted p-value of each term. See also Figure 8—source data 1 and **Figure 8—source data 2**  Enrichment results of the genes in the consensus module (colored ‘turquoise’)

Genes (5): UTP14A, ARHGAP36, PDHA1, SMIM10L2A, JOSD1
Column: elife-70779-fig8-data2.xlsx-Raw_enrichment_results-Unnamed_3295
Caption: of the adjusted p-value of each term. See also Figure 8—source data 1 and **Figure 8—source data 2**  Enrichment results of the genes in the consensus module (colored ‘turquoise’)

Genes (5): SLC25A14, SH3KBP1, DNAL4, SLC9A6, STK26
Column: elife-70779-fig8-data2.xlsx-Raw_enrichment_results-Unnamed_3296
Caption: of the adjusted p-value of each term. See also Figure 8—source data 1 and **Figure 8—source data 2**  Enrichment results of the genes in the consensus module (colored ‘turquoise’)

Genes (5): HS6ST2, ARHGAP36, FHL1, MAP7D2, NPTXR
Column: elife-70779-fig8-data2.xlsx-Raw_enrichment_results-Unnamed_3297
Caption: of the adjusted p-value of each term. See also Figure 8—source data 1 and **Figure 8—source data 2**  Enrichment results of the genes in the consensus module (colored ‘turquoise’)

Genes (5): FGF13, STK26, CBX6, GPC3, EIF1AX
Column: elife-70779-fig8-data2.xlsx-Raw_enrichment_results-Unnamed_3298
Caption: of the adjusted p-value of each term. See also Figure 8—source data 1 and **Figure 8—source data 2**  Enrichment results of the genes in the consensus module (colored ‘turquoise’)

Genes (5): HPRT1, MCF2, CBX7, HS6ST2, RPS6KA3
Column: elife-70779-fig8-data2.xlsx-Raw_enrichment_results-Unnamed_3299
Caption: of the adjusted p-value of each term. See also Figure 8—source data 1 and **Figure 8—source data 2**  Enrichment results of the genes in the consensus module (colored ‘turquoise’)

Genes (5): GPC3, LDOC1, SYNGR1, CNKSR2, PABIR2
Column: elife-70779-fig8-data2.xlsx-Raw_enrichment_results-Unnamed_3300
Caption: of the adjusted p-value of each term. See also Figure 8—source data 1 and **Figure 8—source data 2**  Enrichment results of the genes in the consensus module (colored ‘turquoise’)

Genes (5): MAGEC3, MOSPD1, KLHL34, HPRT1, MGAT3
Column: elife-70779-fig8-data2.xlsx-Raw_enrichment_results-Unnamed_3301
Caption: of the adjusted p-value of each term. See also Figure 8—source data 1 and **Figure 8—source data 2**  Enrichment results of the genes in the consensus module (colored ‘turquoise’)

Genes (5): SLITRK4, MBTPS2, PABIR2, RTL8B, MIEF1
Column: elife-70779-fig8-data2.xlsx-Raw_enrichment_results-Unnamed_3302
Caption: of the adjusted p-value of each term. See also Figure 8—source data 1 and **Figure 8—source data 2**  Enrichment results of the genes in the consensus module (colored ‘turquoise’)

Genes (5): PTCHD1, RTL8B, CACNA1I, AFF2, RTL8C
Column: elife-70779-fig8-data2.xlsx-Raw_enrichment_results-Unnamed_3303
Caption: of the adjusted p-value of each term. See also Figure 8—source data 1 and **Figure 8—source data 2**  Enrichment results of the genes in the consensus module (colored ‘turquoise’)

Genes (5): ACOT9, SMIM10L2B, ADSL, RTL8C, IDS
Column: elife-70779-fig8-data2.xlsx-Raw_enrichment_results-Unnamed_3304
Caption: of the adjusted p-value of each term. See also Figure 8—source data 1 and **Figure 8—source data 2**  Enrichment results of the genes in the consensus module (colored ‘turquoise’)

Genes (5): EIF2S3, SMIM10L2A, TMEM185A, MRTFA, SMIM10L2B
Column: elife-70779-fig8-data2.xlsx-Raw_enrichment_results-Unnamed_3305
Caption: of the adjusted p-value of each term. See also Figure 8—source data 1 and **Figure 8—source data 2**  Enrichment results of the genes in the consensus module (colored ‘turquoise’)

Genes (5): HSFX1, MCHR1, PDK3, SLC9A6, SMIM10L2A
Column: elife-70779-fig8-data2.xlsx-Raw_enrichment_results-Unnamed_3306
Caption: of the adjusted p-value of each term. See also Figure 8—source data 1 and **Figure 8—source data 2**  Enrichment results of the genes in the consensus module (colored ‘turquoise’)

Genes (5): SLC9A6, TAB3, MAMLD1, SLC25A17, FHL1
Column: elife-70779-fig8-data2.xlsx-Raw_enrichment_results-Unnamed_3307
Caption: of the adjusted p-value of each term. See also Figure 8—source data 1 and **Figure 8—source data 2**  Enrichment results of the genes in the consensus module (colored ‘turquoise’)

Genes (5): CD99L2, FHL1, ST13, FGF13, LANCL3
Column: elife-70779-fig8-data2.xlsx-Raw_enrichment_results-Unnamed_3308
Caption: of the adjusted p-value of each term. See also Figure 8—source data 1 and **Figure 8—source data 2**  Enrichment results of the genes in the consensus module (colored ‘turquoise’)

Genes (5): DNAJB7, PRRG3, XK, LDOC1, FGF13
Column: elife-70779-fig8-data2.xlsx-Raw_enrichment_results-Unnamed_3309
Caption: of the adjusted p-value of each term. See also Figure 8—source data 1 and **Figure 8—source data 2**  Enrichment results of the genes in the consensus module (colored ‘turquoise’)

Genes (5): MAGEC3, LDOC1, GABRA3, L3MBTL2, DYNLT3
Column: elife-70779-fig8-data2.xlsx-Raw_enrichment_results-Unnamed_3310
Caption: of the adjusted p-value of each term. See also Figure 8—source data 1 and **Figure 8—source data 2**  Enrichment results of the genes in the consensus module (colored ‘turquoise’)

Genes (5): MAGEC3, GABRQ, TSPAN7, SLITRK4, RANGAP1
Column: elife-70779-fig8-data2.xlsx-Raw_enrichment_results-Unnamed_3311
Caption: of the adjusted p-value of each term. See also Figure 8—source data 1 and **Figure 8—source data 2**  Enrichment results of the genes in the consensus module (colored ‘turquoise’)

Genes (5): ZC3H7B, SLITRK4, ATP6AP2, AFF2, NSDHL
Column: elife-70779-fig8-data2.xlsx-Raw_enrichment_results-Unnamed_3312
Caption: of the adjusted p-value of each term. See also Figure 8—source data 1 and **Figure 8—source data 2**  Enrichment results of the genes in the consensus module (colored ‘turquoise’)

Genes (5): TEF, IDS, CASK, PNMA3, AFF2
Column: elife-70779-fig8-data2.xlsx-Raw_enrichment_results-Unnamed_3313
Caption: of the adjusted p-value of each term. See also Figure 8—source data 1 and **Figure 8—source data 2**  Enrichment results of the genes in the consensus module (colored ‘turquoise’)

Genes (5): PNMA6A, CSDC2, IDS, KRABD4, TMEM185A
Column: elife-70779-fig8-data2.xlsx-Raw_enrichment_results-Unnamed_3314
Caption: of the adjusted p-value of each term. See also Figure 8—source data 1 and **Figure 8—source data 2**  Enrichment results of the genes in the consensus module (colored ‘turquoise’)

Genes (5): PNMA6F, SLC9A7, TMEM185A, DESI1, HSFX1
Column: elife-70779-fig8-data2.xlsx-Raw_enrichment_results-Unnamed_3315
Caption: of the adjusted p-value of each term. See also Figure 8—source data 1 and **Figure 8—source data 2**  Enrichment results of the genes in the consensus module (colored ‘turquoise’)

Genes (5): MEI1, HSFX1, CD99L2, CDK16, ZFP92
Column: elife-70779-fig8-data2.xlsx-Raw_enrichment_results-Unnamed_3316
Caption: of the adjusted p-value of each term. See also Figure 8—source data 1 and **Figure 8—source data 2**  Enrichment results of the genes in the consensus module (colored ‘turquoise’)

Genes (5): USP11, ATP2B3, MAMLD1, SREBF2, GABRA3
Column: elife-70779-fig8-data2.xlsx-Raw_enrichment_results-Unnamed_3317
Caption: of the adjusted p-value of each term. See also Figure 8—source data 1 and **Figure 8—source data 2**  Enrichment results of the genes in the consensus module (colored ‘turquoise’)

Genes (5): GABRQ, TNFRSF13C, ZNF41, CD99L2, PNCK
Column: elife-70779-fig8-data2.xlsx-Raw_enrichment_results-Unnamed_3318
Caption: of the adjusted p-value of each term. See also Figure 8—source data 1 and **Figure 8—source data 2**  Enrichment results of the genes in the consensus module (colored ‘turquoise’)

Genes (5): NSDHL, PRRG3, PDZD4, SMIM45, SYN1
Column: elife-70779-fig8-data2.xlsx-Raw_enrichment_results-Unnamed_3319
Caption: of the adjusted p-value of each term. See also Figure 8—source data 1 and **Figure 8—source data 2**  Enrichment results of the genes in the consensus module (colored ‘turquoise’)

Genes (5): SEPTIN3, GABRQ, L1CAM, PNMA3, ELK1
Column: elife-70779-fig8-data2.xlsx-Raw_enrichment_results-Unnamed_3320
Caption: of the adjusted p-value of each term. See also Figure 8—source data 1 and **Figure 8—source data 2**  Enrichment results of the genes in the consensus module (colored ‘turquoise’)

Genes (5): TCF20, ZNF630, DNASE1L1, PNMA6A, NSDHL
Column: elife-70779-fig8-data2.xlsx-Raw_enrichment_results-Unnamed_3321
Caption: of the adjusted p-value of each term. See also Figure 8—source data 1 and **Figure 8—source data 2**  Enrichment results of the genes in the consensus module (colored ‘turquoise’)

Genes (5): FTSJ1, ATP6AP1, RRP7A, PNMA6F, PNMA3
Column: elife-70779-fig8-data2.xlsx-Raw_enrichment_results-Unnamed_3322
Caption: of the adjusted p-value of each term. See also Figure 8—source data 1 and **Figure 8—source data 2**  Enrichment results of the genes in the consensus module (colored ‘turquoise’)

Genes (5): PACSIN2, PNMA6A, GDI1, PORCN, ZFP92
Column: elife-70779-fig8-data2.xlsx-Raw_enrichment_results-Unnamed_3323
Caption: of the adjusted p-value of each term. See also Figure 8—source data 1 and **Figure 8—source data 2**  Enrichment results of the genes in the consensus module (colored ‘turquoise’)

Genes (5): ATP2B3, UBL4A, TTLL1, PNMA6F, EBP
Column: elife-70779-fig8-data2.xlsx-Raw_enrichment_results-Unnamed_3324
Caption: of the adjusted p-value of each term. See also Figure 8—source data 1 and **Figure 8—source data 2**  Enrichment results of the genes in the consensus module (colored ‘turquoise’)

Paper: PMC9005191 (part 164 of 167)
